Paper: PMC12058832
Source: Rummagene, which extracts columns of genes from supplementary tables. Genes are given as human symbols even where the study used another organism, and not in the table's order.

Column: 10565_2025_10034_MOESM3_ESM.xlsx-DEP-Gene_Symbol
Genes (438): AACS, AAGAB, AASS, ABCF1, ABLIM1, ABR, ACAD8, ACADSB, ADSS1, AGTRAP, AIMP1, AIMP2, AKAP8L, AKAP9, ALKBH1, ALKBH4, ANKMY2, ANLN, ANXA1, ANXA3, ANXA5, AP3D1, AP3M1, AP3S1, AP5Z1, APBB1, APOBEC3C, ARF4, ARL6IP1, ARL6IP5, ARMH3, ASS1, ATG9A, ATP1A1, ATP1B3, ATP2A2, ATP2B1, ATP5F1A, ATP5F1B, ATP5MF, ATP5PB, AURKB, AVL9, BECN1, BICRA, BPNT2, BRAF, BRCA2, BRIX1, BSG, CACHD1, CAMK4, CAND2, CANX, CCDC183, CCDC47, CCNB3, CD81, CD9, CDC45, CDK5, CDK5RAP3, CENPI, CERT1, CFAP298, CFAP36, CHAF1A, CHRAC1, CKB, CLIC5, CMC1, CNOT7, CNRIP1, COG2, COG3, COMMD8, COQ6, CPT2, CRAT, CRNKL1, CRTAP, CRTC1, CSNK1A1, CTBP1, CYB5R3, DAD1, DCAF10, DCP1B, DCPH1, DDX18, DDX20, DDX24, DDX39A, DHTKD1, DHX29, DHX30, DHX8, DHX9, DNAJC13, DNAJC3, DNHD1, DNM1, DUS1L, DUSP12, DYNC2LI1, DYNLL1, ECE1, EDRF1, EEF1E1, EFL1, EHD1, EIF2B3, EIF2B5, EIF3D, EIF3E, EIF3F, EIF3I, EIF3M, ENGASE, ENPP1, ENPP4, EPHX1, EPS8, ESYT1, EXOC1, FARSA, FARSB, FBP1, FBXO30, FBXW2, FNBP1L, FOXJ3, FRYL, FTSJ3, FXR1, GABPB1, GCDH, GFM1, GLS, GMEB1, GNAI3, GNB1, GNB2, GNG12, GNL1, GNL2, GNL3, GOLPH3L, GOSR1, GPC3, GPX4, GRWD1, GTF3C5, H2AZ2, HACD3, HBA2, HDHD5, HEATR1, HEATR5A, HEATR6, HES1, HGH1, HIPK4, HMGN1, HMOX2, HNRNPA0, HNRNPC, HNRNPH1, HNRNPH3, HNRNPL, HNRNPLL, HNRNPUL2, HSD17B12, HSPA12A, HSPA13, IARS1, IFIT5, IFRD2, IGF2BP2, ILK, ILKAP, ILRUN, INTS6L, ITIH3, JAGN1, JMJD6, KANK2, KEAP1, KIAA1143, KIF1A, KLC4, KNL1, KPNA2, KRR1, LAMTOR1, LDHC, LLGL1, LLPH, LMAN1, LMAN2, LRRC40, LTN1, LYAR, MAP1S, MAPK3, MAPKAPK2, MAPRE2, MAU2, MEAK7, MED18, MED23, MED26, MED8, MPST, MRM3, MRPL1, MRPL15, MRPL28, MRPL44, MRPS17, MRPS18B, MRPS22, MRPS34, MRPS35, MRPS6, MRPS9, MRRF, MRTO4, MSI1, MSI2, MT-CO2, MTHFS, MTMR9, MYBBP1A, MYO1E, MZT2B, NABP2, NACA2, NAGLU, NARS1, NCAPG2, NDUFA12, NDUFAF2, NDUFS3, NDUFS7, NFATC2IP, NFKB1, NIFK, NIP7, NKRF, NMD3, NMRAL1, NOB1, NOC2L, NOL9, NOP14, NOP56, NOP58, NRAS, NRCAM, NRROS, NUDCD2, NUP54, NWD2, OGDH, OLA1, OR8K3, ORC2, ORC3, OSBPL9, OTULIN, PABPN1, PAFAH1B3, PALS2, PARVA, PBX1, PCGF6, PCID2, PCYOX1, PDIA5, PFKFB4, PGRMC1, PGRMC2, PHC2, PHKG2, PIH1D1, PMF1, PMVK, POLR1B, POLR1C, POLR2J, POLR3A, POR, PPAN, PPP2R5C, PPT1, PRKCI, PRPF31, PRPF40A, PRPS1L1, PRUNE1, PSRC1, PTBP1, PTPRF, PUS1, PWP1, RAB11FIP1, RAB18, RAD51, RALY, RASA1, RAVER1, RBL1, RBM23, RBM28, RCC1, REEP6, RELCH, RETREG3, RFC2, RFC5, RHOG, RIC8A, RILPL1, RIOK3, RNASEH2C, RNPS1, RPAP2, RPF2, RPL10, RPL13A, RPL14, RPL15, RPL22L1, RPL23, RPL3, RPL32, RPL35, RPL35A, RPL36, RPL38, RPL4, RPL7, RPLP1, RPP21, RPTOR, RRS1, RSL1D1, RTF2, S100A10, SACM1L, SALL2, SAP18, SAR1A, SART3, SCFD1, SEC24C, SENP8, SERPINF1, SFXN1, SGF29, SH3GLB2, SKIC2, SLC1A5, SLC25A11, SLC25A13, SLC25A5, SLC25A6, SLC3A2, SMARCD2, SMCR8, SMPDL3B, SNX17, SPDL1, SRC, SRPK2, SRPRA, SRSF1, SRSF10, SRSF7, STXBP2, STXBP3, SURF4, SYK, SYMPK, SYNCRIP, TECR, THEM4, TLN2, TM9SF2, TM9SF3, TNIK, TOMM70, TOPBP1, TPP1, TRA2A, TRA2B, TRAPPC5, TRMT2A, TRRAP, TSC2, TSFM, TSLIG3A, TSPAN6, TSPYL1, TSSC4, TTC5, TTK, TTLL12, TUBGCP2, TUT1, TYMS, UBE3C, UBR2, UBR4, UCHL5, UNC119, UNC45A, USP13, USP19, USP34, VAT1, VDAC1, VDAC2, VPS11, VPS16, VPS35L, VPS37C, VPS45, WIZ, XPO1, YARS2, YOD1, ZBTB21, ZC3H11A, ZMYM3, ZNF326, ZNF622

Column: 10565_2025_10034_MOESM4_ESM.xlsx-DEP-lead_target_DEPs
Genes (681): ABCD1, ABHD12, ABI1, ABT1, ABTB1, ACAA1, ACAD8, ACADL, ACADM, ACADS, ACADVL, ACOT9, ACP3, ACSF2, ACSL4, ACSS2, ACTBL2, ACTL6A, ACTR2, ADA2, ADAM10, ADAM9, ADAP1, AFG3L2, AHSA1, AIFM1, AIMP2, AKAP13, ALDH4A1, ALDH6A1, ALOX12, ALOX5AP, ANO6, ANTXR2, ANXA1, ANXA2, ANXA4, ANXA5, APAF1, APLP2, APOB, ARAP1, ARFIP1, ARHGAP18, ARHGAP25, ARHGAP26, ARHGAP45, ARHGAP9, ARHGEF1, ARHGEF11, ARPC1B, ARPC4, ARRB2, ASAP2, ASS1, ATG16L1, ATL3, ATP11B, ATP1A1, ATP2B1, ATP5F1A, ATP5F1C, ATP5PB, ATP6V0A1, ATP6V0C, ATP6V0D1, ATP6V1A, ATP6V1D, ATP6V1E1, ATP6V1F, AZGP1, BAD, BDH1, BICRA, BIN2, BLVRA, BMP2K, BSG, BST2, BUD13, C3, CAPG, CAPN2, CAPZA2, CASP1, CASP14, CASP3, CASP8, CAST, CBR4, CBX1, CCAR1, CCL4, CCT4, CCT6A, CCT7, CD101, CD274, CD300A, CD300LF, CD4, CD44, CD46, CD48, CD58, CD81, CD86, CDC42SE1, CDKN1B, CETN2, CFL1, CHCHD4, CHI3L1, CHMP4B, CHP1, CHTOP, CIB1, CISD2, CKAP4, CLASP1, CLCN3, CLIC4, CMAS, CNPY3, COL6A1, COMMD1, COPA, COPB1, COQ6, CORO1A, CORO1B, CORO1C, COX6A1, CPNE3, CPSF6, CRK, CRYL1, CSNK2B, CST3, CSTA, CSTB, CTBS, CTCF, CTDSP1, CTSB, CTSD, CTSS, CTU1, CYB5R1, CYB5R3, CYRIB, CYTH1, DARS1, DBN1, DCD, DCTN2, DDAH2, DDX18, DDX24, DDX3X, DDX49, DDX6, DECR1, DENR, DES, DGKA, DGKE, DHRS4, DHX15, DHX9, DISC1, DKC1, DLAT, DLGAP4, DNAJA1, DNAJB11, DNAJC17, DNAJC3, DNMT1, DOK2, DRAP1, DSTN, EBP, EEF1A2, EEF1G, EEF2K, EHD1, EIF2B5, EIF2S2, EIF3H, EIF4A1, EIF4A3, EIF4E, EIF5, ELMO1, ELMO2, EML4, ENDOD1, EPB41L3, EPPK1, ERAP1, ERBIN, ESYT2, ETFDH, EXOG, F11R, FABP1, FASN, FBL, FCGR2A, FDXR, FEN1, FGB, FGD3, FGG, FKBP4, FMNL1, FNDC3A, FUCA1, FXN, G6PD, GAA, GAS7, GCHFR, GCLC, GDI1, GDI2, GLB1, GLG1, GLOD4, GLRX, GLRX5, GLTP, GLUD1, GNAI2, GNB1, GNB2, GNG5, GOLGA4, GPD2, GRSF1, GSN, GSR, GSTM4, H1-0, H1-1, H1-10, H1-2, H1-4, H2AX, H2BC21, H2BC4, H3-3A, H3C15, H4C1, HADH, HADHA, HADHB, HARS1, HDAC1, HDHD3, HDHD5, HELLS, HEXA, HEXB, HEXIM1, HFE, HIBADH, HIP1, HLA-A, HLA-E, HMGB2, HMGCL, HMGN2, HMGN4, HNRNPH2, HNRNPUL2, HSD17B10, HSD17B4, HSD17B8, HSDL1, HTRA2, HVCN1, HYOU1, ICAM1, ICAM3, IDH3G, IDUA, IFI16, IFI30, IGBP1, IGF2R, IGSF6, IL1RN, IMMT, IQGAP1, IRS2, ITGAD, ITGAM, ITGAX, ITGB2, ITPRIP, IVD, JAML, JUP, KCTD12, KDM5A, KGD4, KTN1, L2HGDH, LAMTOR1, LAMTOR3, LAMTOR5, LAS1L, LCN1, LGALS1, LGALS3, LILRB2, LLPH, LMAN1, LONP1, LRP1, LRRK2, LTA4H, LTF, MACROH2A1, MACROH2A2, MANBA, MAP2K4, MARCKS, MARCKSL1, MAT2B, MCOLN1, ME1, MECP2, MED25, MGAM, MINDY1, MLH1, MLST8, MMP9, MPHOSPH10, MRM3, MRPL17, MRPL45, MRPL46, MRPL54, MRPS16, MRPS22, MRPS28, MSRA, MT-ND1, MTHFD1L, MTHFS, MUS81, MVK, MYBBP1A, MYEF2, MYH9, MYO1F, MYO1G, NCOA5, NCSTN, NDUFA10, NDUFA12, NDUFA6, NDUFA7, NDUFA9, NDUFB5, NDUFC2, NDUFS1, NDUFS4, NDUFV1, NDUFV2, NECAP2, NENF, NIBAN2, NIPA1, NNT, NONO, NOP14, NOP56, NOTCH1, NPC1, NQO1, NSD3, NUCKS1, NUDT16, NUDT19, NUMB, NUP62, NUP98, OGA, OGT, ORAI1, OSBPL11, OSBPL2, OSBPL3, OSBPL9, P2RX4, PADI4, PAG1, PAK1, PARP9, PCBD2, PCYOX1, PDHB, PDIA2, PDLIM2, PDPK1, PECAM1, PELP1, PGD, PGRMC2, PHB2, PHGDH, PHIP, PILRA, PIP, PITPNM1, PKM, PLA2G7, PLEC, PLEKHM1, PLEKHO2, PLP2, POC1A, PPIG, PPP1R12A, PPP2CA, PRDX4, PREB, PREX1, PRKAR1A, PRKCA, PRKCB, PRKCD, PRKCI, PRKD2, PRP4K, PRPF19, PRPF4, PSAP, PSMC5, PSPH, PSTPIP1, PTBP3, PTGFRN, PTPN1, PTPN6, PTPN9, PTPRC, PTPRE, PTPRJ, PUF60, PURA, PURB, QSOX1, RAB11A, RAB18, RAB1A, RAB27A, RAB2A, RABGAP1, RACK1, RAF1, RAP2B, RASA2, RASSF5, RBBP7, RBM15B, RBM28, RBM34, RBM39, RBM42, RBM47, RBM5, RBMS1, RBP4, RCC1, RCC2, RDX, RECQL, RENBP, RGS14, RGS19, RIPK2, RNASE6, RNF213, RNPS1, ROCK1, ROCK2, RPL10, RPL10A, RPL14, RPL15, RPL18, RPL18A, RPL19, RPL21, RPL24, RPL27, RPL28, RPL3, RPL30, RPL32, RPL34, RPL35A, RPL37, RPL37A, RPL38, RPL5, RPL6, RPL7A, RPL7L1, RPL8, RPL9, RPLP1, RPN1, RPS11, RPS13, RPS16, RPS19, RPS2, RPS23, RPS24, RPS26, RPS3, RPS4X, RPS6, RPS7, RPS8, RPS9, RRAGC, RRP36, RTN4, RUNX2, S100A4, S100A8, S100A9, SCARB2, SDCBP, SDE2, SDHA, SDHB, SEC13, SEC24A, SEC61B, SELENOF, SEMA4A, SEMA4D, SEPTIN6, SERINC3, SERPINB12, SERPINB3, SERPINB8, SERPINH1, SFXN1, SFXN3, SGK3, SH3BGRL3, SH3GLB1, SH3GLB2, SHMT2, SHTN1, SIDT1, SIGLEC14, SIGLEC5, SIGLEC7, SIGLEC9, SIRPA, SIRPB1, SKAP2, SLC12A6, SLC12A9, SLC16A3, SLC25A11, SLC25A12, SLC25A13, SLC25A24, SLC27A3, SLC2A3, SLC35F6, SLC38A2, SLC3A2, SLC44A2, SLC6A4, SLC9A1, SLIRP, SLTM, SMARCA4, SMARCAL1, SMC1A, SMC3, SNAP29, SNCA, SNRNP200, SNX1, SNX9, SPINT1, SPTBN1, SREK1, SRGAP2, SRP14, SRPK2, SRSF4, STARD3NL, STAT1, STING1, STK24, STK3, STK38, STOML2, STRIP1, STX16, STX3, STX7, STX8, STXBP1, STXBP5, SUB1, SUCLA2, SUCLG1, SUPT16H, SVIL, SYNCRIP, SYNJ1, TAF12, TAF5, TANK, TAP2, TAPBP, TBL1X, TDRD9, TES, TGFBI, TGFBR2, THOC7, THTPA, TIAL1, TIMM50, TIMP1, TMC6, TMC8, TMX3, TNFSF14, TOLLIP, TOP1, TOP2B, TPD52L2, TPM1, TRADD, TRAF3IP3, TRAP1, TRIOBP, TRIP6, TTYH3, TUBGCP2, TWF2, TXLNA, TXN2, TXNDC12, UBA1, UQCRFS1, USP48, UTP20, VASP, VCL, VDAC2, VPS4B, VSIG4, VSIR, VWA5A, WASHC2C, WDFY2, WDR37, WDR77, WIPI2, YY1, ZDHHC17, ZRANB3
